Gene lists read by software from the paper's tables and supplementary files (Rummagene). Names were converted to human gene symbols, whatever the organism studied; row order is not kept.

Genes (5): IL1B NQO1 SOD2 HMOX1 IL6
Column: OMCL2023-7272456.nxml--Gene

Paper: PMC9935806
